Paper: PMC11555687
Source: Rummagene, which extracts columns of genes from supplementary tables. Genes are given as human symbols even where the study used another organism, and not in the table's order.

Column: mic-170-01513-s002.xlsx-RESUMENSEC-Muestra; mic-170-01513-s002.xlsx-nmds-Sample; mic-170-01513-s002.xlsx-envdata-Site
Genes (10): C12orf57, C2, C3, C4A, C5, C6, C7, C9, PLAC8, SUPT20H
